Paper: PMC11266624
Source: Rummagene, which extracts columns of genes from supplementary tables. Genes are given as human symbols even where the study used another organism, and not in the table's order.

Column: 41598_2024_Article_67969.nxml-Table_2-ATG12
Genes (5): FUNDC1, MTERF3, SQSTM1, TOMM5, UBB

Column: 41598_2024_Article_67969.nxml-Table_2-ATG5
Genes (5): MAP1LC3A, PRKN, SRC, TOMM6, UBC

Column: 41598_2024_Article_67969.nxml-Table_2-CSNK2A1
Genes (5): MAP1LC3B, PGAM5, TOMM20, TOMM7, ULK1

Column: 41598_2024_Article_67969.nxml-Table_2-CSNK2A2
Genes (5): MFN1, PINK1, TOMM22, TOMM70, VDAC1
